Paper: PMC3199019
Source: Rummagene, which extracts columns of genes from supplementary tables. Genes are given as human symbols even where the study used another organism, and not in the table's order.

Column: v1.xml-Table_1-Factor
Genes (5): AQP1 CS CTSG ERMAP NAA10
